Paper: PMC6318774
Gene lists read by software from the paper's tables and supplementary files (Rummagene). Names were converted to human gene symbols, whatever the organism studied; row order is not kept.

Column: supp_mcs.a003178_Supplemental_File_3.xlsx-Sheet1-Gene_Symbol
Caption: Supplemental Material
Genes (44): GDNF, BRAF, SOX9, ANOS1, NOTCH2, AAGAB, EPAS1, PROKR2, L1CAM, ABCB7, KIF1B, CHD7, CST3, CREBBP, BDNF, DPP6, PTCH1, KBTBD13, EXT2, NR2F1, MYH3, CRYBA4, ELOVL5, VCAN, CDKN1C, SRCAP, ARID1A, PCSK9, ABCD1, ASXL3, DIAPH3, ABCB6, TGFBR1, KMT2D, TBX1, RPS19, BMP4, SFTPC, SCN1A, ENG, FOXG1, LDLR, SPRY4, ANGPTL4

Column: MCS003178Reg.nxml--Unnamed_0
Caption: Therefore, we considered this variant actionable. The actionable variants lie in 10 distinct genes (**Table 3**)  Medically actionable exome findingsGenes on the ACMG ListaSDHBAPC (2)BRCA1MUTYHGenes not on the ACMG ListaHNF1APROS1CHEK2RBM20SLC7A9
Genes (9): SDHB, HNF1A, PROS1, APC, CHEK2, SLC7A9, BRCA1, RBM20, MUTYH

Column: supp_mcs.a003178_Supplemental_File_1.xlsx-Sheet1-Supplemental_Table_S1-_Variant_Classification
Caption: Supplemental Material
Genes (129): ALDH5A1, PEX7, HGD, APC, CDAN1, ACADS, MFSD8, FERMT1, GPSM2, PRKN, CLCNKA, ELP1, PROC, CHST3, CDHR1, COL6A3, PDZD7, HBD, LTBP4, GYS2, TMPRSS3, SERPINA1, MYD88, DOK7, VPS13B, HTR1A, HNF1A, ETFDH, CHEK2, BTD, CYP4V2, TRIOBP, AGBL1, IYD, SYNE1, MYO15A, RTTN, DRC1, ABCB4, SLC26A4, DUOX2, HESX1, MPO, SLC26A8, CFTR, TBX15, F5, FLG, CDK5RAP2, SAMHD1, PRF1, FANCA, CYP11B1, SLC6A19, TRPM1, OCA2, ACSF3, PLG, EVC2, ACADVL, SLC7A9, DHCR7, TYR, TSEN54, SPINK5, HBB, KCNJ11, DNAAF1, ANO6, TYMP, CYP21A2, ADSL, RGS9BP, FGG, PAPSS2, ECHS1, SDHB, COQ2, CPS1, SLC4A1, COL4A3, SLC52A2, RBM20, DLL3, PMM2, GALNS, EYS, NPC1, POLG, ABCC8, UNC13D, PRSS56, PROKR2, NAGA, GBA1, NGLY1, WRN, SNX10, NCF1, GJB2, NEK1, USH2A, RGS9, MEFV, IFT122, WFS1, GPR179, PEX1, RAB23, ATP13A2, UPB1, POR, DHODH, ABHD12, PAH, MUTYH, PROS1, GRM6, COL25A1, ASPM, LAMA3, BCHE, DDHD2, AGL, BRCA1, F11, CLN3, DLD, BEST1
